Paper: PMC7439834 (part 2 of 2)
Gene lists read by software from the paper's tables and supplementary files (Rummagene). Names were converted to human gene symbols, whatever the organism studied; row order is not kept.

Column: mmc2.xlsx-YONG-XIONG_SARS-COV-2_BALF_1_UP-Unnamed_1
Genes (944): AADAT, ABCA1, ABCA12, ABCA13, ABHD17C, ABI3BP, ABLIM1, ABLIM3, ACOT13, ADA, ADAM28, ADAMDEC1, ADAMTS2, ADCY2, ADGB, ADH6, ADH7, ADM, ADORA3, AFAP1, AFF2, AFG2A, AGAP1, AGR2, AGR3, AIF1, AIM2, AK4, AKAP14, AKAP6, ALMS1, ALOX15, ALOX15B, ALPL, ALS2CL, ANK3, ANKRD22, ANKRD29, ANKRD33B, ANKRD66, ANKUB1, APLF, APOBEC4, AQP5, ARHGAP11A, ARHGAP12, ARHGAP21, ARHGAP29, ARHGAP42, ARHGAP5, ARHGEF12, ARHGEF38, ARID5B, ARL3, ARL6, ARMC3, ARRDC3, ASGR2, ASS1, ATAD2B, ATOSA, ATOX1, ATP10B, ATP12A, ATP8B1, ATP8B4, B3GALT5, BACE2, BAIAP2L1, BASP1, BCAS1, BDKRB2, BDP1, BEND5, BEND7, BFSP1, BICD1, BIRC3, BLVRB, BMAL2, BMP2K, BMP3, BMPR1B, BNIP3, BPIFA1, BPIFB1, BTBD7, C6, CAMK2N1, CAMKMT, CAPN5, CCDC138, CCDC146, CCDC30, CCDC33, CCDC7, CCDC74A, CCDC80, CCDC88C, CCL2, CCL3, CCL4, CCL5, CCL7, CCNB3, CCND1, CCNO, CD177, CD180, CD24, CD300E, CD300LB, CD38, CDC14B, CDC50B, CDH26, CDK2AP1, CDKN2B, CEACAM1, CEACAM6, CEBPD, CENATAC, CEP112, CEP20, CERKL, CFAP263, CFH, CFTR, CGNL1, CH25H, CHCHD10, CHL1, CHP2, CHST15, CHST9, CIBAR2, CIMAP3, CKB, CKS2, CLCA2, CLCA4, CLDN16, CLDN18, CLDN3, CLIC5, CLIC6, CLU, CLXN, CMBL, CMKLR1, CMTM4, CMYA5, CNFN, CNN3, CNTD1, CNTN1, CNTN5, COBL, COBLL1, COLGALT2, COX6A1, COX7C, CP, CREB3L1, CREM, CRNN, CRYM, CSTA, CSTB, CTSE, CTTN, CWC27, CXCL1, CXCL11, CXCL17, CXCL2, CXCL6, CYBRD1, CYP19A1, CYP1B1, DAB2IP, DCAKD, DDAH1, DEPTOR, DGKE, DHRS9, DIO2, DLG3, DLG5, DMKN, DMTN, DNAAF11, DNAH2, DNAH6, DNAH9, DNAI3, DNAI4, DNALI1, DNPH1, DOCK5, DOCK9, DPYSL3, DRC1, DSG2, DSP, DUOX1, DUOX2, DUSP16, DYNLRB2, DYSF, EAF2, ECM1, EDNRB, EEF1A1, EFHB, EFHD1, EFNA1, EGFR, EGR1, EGR3, EHF, EIF4E3, ELF3, ELF5, ELK3, EMB, EMP1, EMP2, ENAH, ENKUR, ENTPD3, EPB41L4B, EPCAM, EPS8, ERBB3, ERBB4, ERC1, EREG, ERICH5, ESAM, ESRP1, ETV2, EVA1C, EXPH5, EXT1, EYA1, EYA4, F13A1, F3, FAIM, FAM114A1, FAM117B, FAM133B, FAM20A, FAM216B, FAM222A, FAM229B, FAM81B, FANK1, FAT1, FBLN5, FBXL13, FBXO36, FBXO48, FER1L6, FERMT2, FGD4, FGD6, FGF14, FGFR2, FHL2, FLG, FLRT3, FLT3, FMN1, FMO2, FMO3, FNBP1L, FNIP2, FOSL1, FOXA1, FOXP2, FOXQ1, FREM2, FRK, FRMD3, FZD6, G0S2, GABRP, GADD45A, GAL3ST4, GALNT3, GALNT5, GAN, GARNL3, GATAD2B, GCH1, GCNT3, GCNT4, GDAP1, GIMAP5, GIMAP7, GINS3, GJB3, GKN2, GLDC, GNAI1, GNAL, GNGT2, GPR84, GPRC5A, GPX2, GRAMD1C, GRHL2, GRIK2, GRIP1, GSTA1, GSTA2, GULP1, GZMB, H1-3, H2AC20, H2AC21, H2AC6, H2BC12, H2BC21, H2BC9, H4C2, HDAC8, HES1, HESX1, HEY1, HIF1A, HIVEP2, HOMER1, HOMER2, HOMER3, HOOK1, HOPX, HOXB2, HRH2, HS3ST1, HS3ST2, HSPB8, HTRA1, HUNK, HYDIN, IDO1, IFI27, IFITM1, IFITM2, IFITM3, IFT56, IGF2BP2, IGF2BP3, IGFBP5, IGFBP7, IGSF6, IL10, IL1R1, IL1R2, IL2RA, IL33, IL33R, IL36G, IL36RN, IL5RA, INPP4B, IQUB, IRX3, ISG15, ISG20, ITGA10, ITGA2, JADE3, JARID2, KANK1, KCNJ1, KCNN3, KCTD1, KHDRBS3, KIF21A, KIF24, KLF5, KLHDC7B, KLHDC9, KLHL5, KLK10, KLK11, KRT13, KRT15, KRT17, KRT18, KRT19, KRT5, KRT7, KRT78, KRT8, KRT80, LAG3, LAMP3, LARP1B, LCA5, LCN2, LDHAL6B, LDLRAD1, LIFR, LIMCH1, LMCD1, LMNTD1, LMO2, LMO3, LMO7, LNX1, LRIG3, LRRC18, LRRC4, LRRC46, LRRC71, LSM12, LURAP1L, LZTS3, MAGI3, MAK, MAL, MAL2, MANSC4, MAOA, MAP1B, MAP3K19, MAP3K9, MAP4K3, MAP6, MAP7, MAP9, MAPK10, MAPK8IP1, MARCKS, MBNL2, MBOAT2, MCC, MCF2L, MCTP2, MDM2, MECOM, MED21, MEF2C, MEIS1, MERTK, MET, METTL23, MID1, MIEN1, MIPOL1, MLLT3, MMP1, MORN5, MPP7, MRPL36, MS4A2, MS4A8, MSMB, MT2A, MT3, MTRF1L, MTSS1, MTURN, MTUS1, MUC1, MUC13, MUC15, MUC16, MUC4, MUC5AC, MUC5B, MXD1, MXRA7, MYH10, MYO10, MYO1B, MYO1D, MYO5B, MYO5C, MYRIP, MZB1, MZT2B, NAALADL2, NAV2, NCCRP1, NCKAP1, NDRG2, NDUFA6, NDUFB2, NDUFB4, NDUFV3, NEB, NEBL, NEDD4L, NEK10, NEK2, NEK3, NET1, NEURL1B, NFAT5, NFIA, NFIB, NHERF2, NHSL1, NHSL2, NINJ1, NINL, NKX3-1, NME5, NME9, NMNAT2, NOS2, NPAS2, NPDC1, NR2F6, NR4A2, NT5DC2, NT5E, NTN4, NUDT4, NXN, OCLN, ODAD2, ODAD4, OLFML2B, OLFML3, OMG, OSBPL6, OSMR, OTUD7B, OXCT1, PALLD, PALMD, PANK1, PARD3, PARD3B, PARD6B, PARP11, PARVA, PAWR, PAX9, PBX1, PCDH1, PCLO, PCP4L1, PDCD10, PDGFA, PDZD2, PEAK1, PEG10, PERP, PFN2, PGAP4, PHACTR2, PHC3, PIGR, PIH1D2, PIK3R3, PIP, PIP5K1B, PITX1, PKIB, PKP4, PLA2G7, PLAG1, PLAT, PLCB4, PLCE1, PLCH1, PLCXD2, PLEKHA5, PLEKHG1, PLEKHG2, PLEKHS1, PLK2, PLS1, PLS3, PLXNC1, PMAIP1, PNRC1, PODXL, POF1B, POLR2L, POU2AF1, POU2F1, POU5F2, PPIL6, PPL, PPP1R10, PPP1R14C, PPP1R1A, PPP1R3C, PPP1R9A, PRDM1, PRKAA2, PRKCB, PROK2, PROM1, PRSS16, PRSS23, PSCA, PSTK, PTEN, PTGFR, PTGS2, PTK2, PTN, PTPN13, PTPN14, PTPN3, PTPRF, PTPRN2, PTPRZ1, QSER1, RAB25, RAB27B, RAB36, RAB3D, RAB3IL1, RAB40B, RAI14, RALGPS2, RAPH1, RARB, RASEF, RASGRF2, RASGRP3, RASSF2, RASSF6, RASSF9, RBFOX2, RBP1, RBPMS, REPS2, RGL1, RGS1, RGS2, RGS22, RGS7BP, RHCG, RHOBTB3, RICTOR, RIMS1, RNASE1, RNASE2, RND3, RNF152, RNF180, RNF212, ROBO1, ROPN1L, RP1, RPH3A, RPL11, RPL12, RPL13A, RPL14, RPL15, RPL18A, RPL19, RPL21, RPL23, RPL23A, RPL24, RPL27, RPL27A, RPL30, RPL31, RPL35A, RPL37, RPL37A, RPL38, RPL39, RPL41, RPL5, RPL6, RPL7, RPL7A, RPL9, RPLP2, RPS11, RPS12, RPS13, RPS14, RPS15, RPS15A, RPS16, RPS18, RPS2, RPS20, RPS24, RPS25, RPS26, RPS27, RPS27A, RPS29, RPS3A, RPS4X, RPS7, RPS8, RPSA, RPTN, RRAS2, RSAD2, RSPH1, RSPH4A, RSPH9, RUNX2, RYBP, S100A14, S100A16, S100A8, SACK1B, SACK1D, SAMD12, SAMSN1, SATB1, SCEL, SCGB1A1, SCGB3A1, SCGB3A2, SCIN, SCNN1A, SCUBE3, SDC1, SDC2, SDCBP2, SDS, SEC61G, SELENBP1, SELL, SEMA3A, SEMA6A, SERPINB11, SERPINB2, SERPINB3, SERPINB5, SERPINF1, SETBP1, SFTPA1, SFTPB, SFTPC, SGCE, SGPP2, SGSM1, SH3BGRL2, SH3D19, SH3RF1, SH3RF2, SHISA6, SIGLEC10, SIX1, SIX2, SIX4, SKA3, SLAMF6, SLAMF7, SLC15A2, SLC16A7, SLC22A23, SLC25A23, SLC25A4, SLC27A2, SLC2A1, SLC2A5, SLC30A4, SLC34A2, SLC35F3, SLC40A1, SLC44A4, SLC4A4, SLC6A14, SLC7A2, SLC9A9, SLCO2A1, SLITRK6, SLPI, SLX4IP, SMAD3, SMIM20, SMIM3, SMPDL3A, SNTN, SOCS7, SORBS2, SOX2, SOX21, SP110, SPAG16, SPAG17, SPAG6, SPATA17, SPATA18, SPDEF, SPECC1, SPEF2, SPINK5, SPINK7, SPP1, SPRR1A, SPRR1B, SPRR3, SPRY2, SPTBN1, SRGAP1, SRGAP3, SSBP2, ST6GALNAC1, ST8SIA4, STAB1, STAP2, STARD10, STARD13, STATH, STEAP4, STIL, STK33, STOX1, STRBP, STX19, STXBP6, SULF2, SVEP1, SYBU, SYDE2, SYNPO, SYNPO2, SYNRG, SYT17, SYTL2, SYTL5, TAB2, TACC2, TACSTD2, TADA2A, TANC1, TBC1D8B, TC2N, TCEA3, TCF4, TCP11L2, TDRD6, TEAD1, TEKT1, TEKT2, TET1, TET2, TEX26, TEX9, TFF1, TFF3, TFPI, TGFB2, THRB, TIMM8B, TJP1, TLN2, TM4SF1, TMC5, TMEM154, TMEM232, TMEM45A, TMEM71, TMPRSS11B, TMPRSS11D, TMPRSS11E, TMPRSS2, TMPRSS3, TMPRSS4, TMT1B, TNFRSF19, TNFSF10, TNFSF15, TNS4, TOM1L1, TOX3, TP53INP2, TP63, TPCN1, TPD52, TPM1, TPRG1, TPST1, TRIM2, TRIM24, TRIM29, TRIM69, TRIM7, TRPS1, TSGA10, TSHZ2, TSPAN1, TSPAN13, TSPAN6, TSPAN8, TSTD1, TTC22, TTC29, TTC39A, TTC9, TUSC3, UBE3D, UCHL1, ULK4, UPK1B, UQCC5, UQCR10, USP51, USP53, UTRN, UTS2, VAMP5, VDAC2, VEPH1, VGLL1, VTCN1, VWA3A, VWA3B, WDR38, WDR49, WFDC2, WIPI1, WNT2B, WWC1, XRRA1, YAP1, YES1, ZBBX, ZBTB16, ZBTB20, ZC3H12C, ZC3H12D, ZC3HAV1L, ZEB1, ZEB2, ZFP1, ZFX, ZFYVE9, ZNF750, ZNRF1

Column: mmc6.xlsx-negative-Zscore_inhibition-Upstream_Regulator
Genes (155): ABCA1, ACKR2, ACSL4, ADA, ADIPOQ, AHR, ANXA1, APOA1, APOE, ARRB2, ATF3, ATG7, BCL6, BIRC2, BRD2, BTK, CASP8, CBL, CCN5, CD209, CDH1, CDKN1A, CHRNA7, CIP2A, CISH, CITED2, CLDN7, CLEC10A, COL18A1, CTNNB1, CYP7A1, DNASE2, DUSP1, EFNA1, EFNA3, EFNA4, EFNA5, EGFR, EIF4EBP1, EIF4EBP2, ERBB3, ESR1, F7, FBXO32, FCGR2B, FEM1A, FGF1, FOSL1, GPX1, HBB, HDAC3, HLX, HMOX1, HOXA10, HSD11B1, IGF1R, IGFBP3, IKZF1, IKZF3, IL10, IL10RA, IL1RN, IL27RA, IL37, INSIG1, IRAK3, IRF4, JAG2, KLF11, KLF2, KLF4, KRAS, L2HGDH, LDLR, LILRB4, LRBA, LRP1, MAPK1, MEOX2, MYB, MYC, NBEAL2, NCOA2, NEUROG1, NKX2-3, NLRC5, NLRP12, NLRX1, NOS3, NPM1, NR1H2, NR1H3, NR3C1, NRAS, OGA, PIK3CG, PNPT1, POMC, PPARA, PPARD, PPARG, PPARGC1A, PRDM1, PRDM16, PROC, PSEN1, PTAFR, PTGER4, PTPN22, PTPN6, RC3H1, RHO, RNF31, RPS6KA5, RUNX1, RXRA, SAFB, SATB1, SERPINA1, SERPINE2, SFTPA1, SFTPD, SHARPIN, SIGIRR, SIRT1, SLC7A2, SMAD7, SNAI1, SOCS1, SOCS3, SP110, SQSTM1, STAT6, SUMO3, TAB1, TAP1, TFRC, THRB, TP73, TRAF3, TREM2, TREX1, TRIM21, TRIM24, TRIM59, TSC2, TSC22D3, USP18, VCAN, VIP, VTN, WWTR1, ZFP36, ZNF217, ZNF281

Column: mmc6.xlsx-positive-Zscor_activation-Upstream_Regulator
Genes (347): ABCA4, ADORA3, ADRB3, AGER, AGT, AIMP1, AKT1, ALOX15, ANGPT2, APP, ARHGAP21, ATF2, ATF4, ATP8A2, B4GALT6, BAK1, BAX, BCL2L1, BGN, BIRC3, BRCA1, BRD4, BTNL2, C1QA, C3, C5, CAMP, CARD9, CASP1, CAT, CCL11, CCL2, CCL3, CCL5, CCN1, CCR2, CCR5, CD14, CD28, CD40, CD40LG, CD44, CD5, CDK19, CDKN2A, CEBPA, CEBPB, CGAS, CHD1, CHUK, CLEC4E, CLEC7A, CREB1, CSF1, CSF2, CSF3, CTSB, CTSG, CXCL12, CXCL2, CXCL8, CYBA, CYBB, CYP2E1, DCN, DOCK8, EBF1, ECSIT, EGF, EGR1, EIF2AK2, EIF2AK3, EIF4E, ELANE, ELAVL1, EP300, ERBB2, EREG, EZH2, F2, F2R, F2RL1, F3, FADD, FAS, FCER1G, FCGR1A, FCGR2A, FGF2, FN1, FOS, FOXO1, FOXO3, FYN, FZD9, G6PD, GAPDH, GNAI3, GSK3B, HGF, HIF1A, HMGB1, HRAS, HSPB1, HTR7, IFI16, IFIH1, IFNA10, IFNA14, IFNA16, IFNA2, IFNA21, IFNA4, IFNA5, IFNA6, IFNA7, IFNA8, IFNAR1, IFNAR2, IFNB1, IFNE, IFNG, IFNGR1, IFNL1, IFNL3, IFNL4, IGF1, IKBKB, IKBKE, IKBKG, IL12A, IL12B, IL13, IL15, IL17A, IL17F, IL17RA, IL18, IL1A, IL1B, IL1R1, IL2, IL21, IL22, IL25, IL27, IL3, IL32, IL33, IL36A, IL4, IL5, IL6, IL6R, IL7, IRAK1, IRAK4, IRF1, IRF2, IRF3, IRF5, IRF6, IRF7, IRF8, IRF9, ITGB1, ITGB2, JAK1, JAK2, JUN, JUNB, JUND, KITLG, KL, KLF6, KRT17, LAMA5, LCN2, LDB1, LEP, LGALS1, LIF, LIPG, LMO2, LPL, LRPAP1, LTB4R, MAFB, MAP2K1, MAP2K3, MAP2K4, MAP2K6, MAP3K1, MAP3K14, MAP3K7, MAP3K8, MAPK12, MAPK14, MAPK3, MAPK7, MAPK8, MAPK9, MAPKAPK2, MAVS, MET, MIF, MSC, MSR1, MUC1, MVP, MYD88, MYOD1, NAMPT, NCR2, NFAT5, NFATC1, NFATC2, NFE2L2, NFKB1, NFKBIA, NFKBIB, NLRP3, NOD2, NOS2, NPC1, NPC2, NR3C2, NR5A2, OLR1, OSCAR, OSM, PAF1, PAK1, PARG, PARP1, PARP9, PDE4B, PF4, PGF, PGR, PIK3R1, PLA2G4A, PLAT, PLAU, PLCE1, PLG, PLK2, PLK4, PML, PPIF, PRKCA, PRKCD, PRKCE, PRKD1, PRL, PTEN, PTGER2, PTGS2, PTPN3, PTPRJ, PTX3, RAC1, RAF1, RARB, RBP4, REL, RELA, RELB, RETN, RIGI, RIPK1, RIPK2, RNASE1, RNASE2, RPSA, S100A8, S100A9, SAA1, SAMSN1, SASH1, SCARB1, SELP, SELPLG, SLC16A3, SMAD3, SMAD4, SMARCA4, SMPD1, SNCA, SOCS6, SP1, SPHK1, SPI1, SPP1, SRC, SREBF1, STAT1, STAT2, STAT3, STAT4, STING1, SYK, TAC1, TBK1, TCF3, TCF4, TET2, TGFA, TGFB1, TGFBR2, TGM2, TICAM1, TICAM2, TIRAP, TLR2, TLR3, TLR4, TLR5, TLR7, TLR8, TLR9, TNC, TNF, TNFRSF1A, TNFRSF8, TNFSF10, TNFSF11, TNFSF12, TNFSF13B, TNFSF14, TP53, TP63, TRADD, TRAF2, TRAF3IP2, TRAF6, TREM1, TRPV4, TXN, TYROBP, VDR, VEGFA, VIPR1, WNT5A, XIAP, ZBP1, ZEB1

Column: mmc5.xlsx-REYFMAN_2020_AT2CELLS_FIBROSIS-Unnamed_1
Genes (245): ABCA3, ABHD2, ACSL4, ACTN4, ACTR2, AGTR2, AHCYL2, AK1, ALDH3A2, ALOX5AP, ALPL, ANKRD12, APLP2, APOC1, APOE, AQP1, AQP4, ARHGDIB, ARRDC3, ATP11A, ATP2B4, B2M, B4GALT1, B4GALT5, BAZ1B, BCL3, C1QA, C1QB, C1R, C1S, C3, C4BPA, CADM1, CALR, CAT, CCND2, CD24, CD36, CD44, CD46, CD68, CD74, CD81, CDC42, CDC50A, CEBPD, CELF2, CFL1, CHI3L1, CITED2, CLIC3, CLTC, CLU, CMTM6, COL8A1, COLEC12, CRIP1, CSNK1D, CST3, CTSB, CTSD, CTSE, CTSS, CTSZ, CYB5R3, CYBA, CYP1B1, DBI, DCBLD2, DDX17, DDX21, DDX5, DHCR24, DNAJA1, DUSP16, DUSP6, EIF4A1, EMP1, EPAS1, EPHX1, FABP4, FAM20A, FBP1, FCER1G, FGA, FGF7, FILIP1, FLRT3, FN1, FOSL2, GJA1, GNAS, GRK3, GRN, GSN, HES1, HHIP, HIF1A, HMGN2, HMOX1, HNRNPK, HP, HTRA1, ICAM1, ID1, IFI27, IFITM2, IGFBP4, IGFBP7, IL1R1, IL20RA, IL6ST, ITGA2, ITGB6, ITPKC, JDP2, JUND, KCNJ15, KITLG, LAMP3, LAPTM5, LCN2, LGALS1, LGALS3BP, LGALSL, LGMN, LMNA, LPCAT1, LRRC36, LRRK2, LY6E, MALL, MAT2A, MCL1, MED13, MFSD2A, MICAL2, MLEC, MMP7, MPZL2, MRC2, MS4A7, MSN, MT2A, MUC1, NAMPT, NBEAL1, NCOA4, NCOA7, NDNF, NEDD9, NFIC, NHSL2, NNMT, NR3C1, NRIP1, NTN4, ODC1, OLR1, OSMR, PCDH9, PGC, PGK1, PIGR, PKM, PON2, PPP1R10, PSAP, PTPRF, QSOX1, RAB27A, RAB31, RAC1, RASGRF1, REL, RHOB, RNASE1, RPN2, S100A10, S100A11, SAT1, SCGB1A1, SCGB3A1, SCTR, SDC1, SDCBP, SELENOW, SERPINA1, SERTAD1, SFPQ, SFTPA1, SGK1, SH3BGRL3, SLC39A8, SLC46A2, SLC4A4, SLC5A8, SLC6A14, SOCS2, SOD2, SPRY4, SRGN, ST3GAL1, ST6GAL1, STEAP4, SYNGR2, TAGLN2, TAPBP, TBC1D24, TCF7L1, TGIF1, TGM2, THBS1, TIMP3, TMEM165, TMEM243, TMEM63B, TMSB10, TNC, TNFRSF12A, TNFRSF1A, TOP1, TPM3, TPPP3, TRAM1, TSC22D1, TSPAN13, TSPAN14, TSPAN3, TUBA1B, TXNIP, TYROBP, VAPA, VIM, VWA1, WFDC2, WIF1, WNK1, WSB1, XBP1, YBX3, YWHAB, YWHAZ, ZDHHC3, ZFP36

Column: mmc5.xlsx-REYFMAN_2020_FIBROBLAST_FIBROSI-Unnamed_1
Genes (299): ACTA2, ACTB, ACTN1, ADAMTS9, ADCY3, AHR, AK3, AK4, ALDH1A2, ALDH1A3, ANGPTL4, ANKRD28, ANTXR1, APP, AQP1, ARHGAP29, ARID5B, ARSI, ASPN, ATP2A2, ATP5MC3, B2M, BANF1, BASP1, BDKRB1, BEX3, BHLHE40, BNC2, C1QTNF1, C3, CADM3, CALB2, CALD1, CALM2, CALM3, CAV1, CAVIN1, CAVIN3, CBX3, CCDC80, CCL2, CD200, CD248, CD34, CD99, CDC42, CDH6, CDK6, CETN2, CFB, CFH, CFL1, CHD4, CHI3L1, CHN1, CLDN1, CLIC1, CLIC4, CMTM3, CNN1, COL12A1, COL14A1, COL18A1, COL1A1, COL1A2, COL3A1, COL5A1, COL5A2, COL8A1, COX4I2, COXFA4L2, CPA4, CPE, CRABP2, CREB5, CRIP1, CRIP2, CSPG4, CTHRC1, CTNNAL1, CTSK, CXCL12, CXCL14, CXCL6, DCBLD2, DES, DNAJA1, DRAP1, DSG2, DUSP4, ECM1, EGFL6, EHD2, EID1, EMP1, EMP3, ENAH, ERRFI1, EZR, FAM13C, FAT1, FBXO32, FHL2, FILIP1L, FKBP1A, FLNC, FOSL2, GAPDH, GBP1, GFPT2, GJA1, GNG11, GPRC5A, GUCY1A1, GUK1, HAS1, HCFC1R1, HEG1, HIF1A, HK2, HMGB1, HMGN1, HNRNPA1, HP, HSBP1, HSPB1, HTRA1, IFI27, IFITM3, IGF1, IGFBP2, IGFBP3, IGFBP4, IGFBP5, IGFBP6, IRAG1, ITGA5, ITGA7, ITLN1, ITM2C, KLHL23, KLK11, KRT18, KRT19, KRT8, KTN1, LDB3, LGALS1, LGI4, LHFPL2, LMNA, LMOD1, LOX, LXN, LY6E, MAP1B, MAP3K7CL, MAP4K4, MARCKSL1, MCAM, MCRIP1, MDK, MEDAG, MEST, MFAP2, MICAL2, MIF, MOB2, MOB4, MSRB3, MT1M, MT2A, MYH11, MYH9, MYL6, MYL9, NABP1, NDRG1, NECTIN2, NENF, NES, NET1, NFATC2, NFKB1, NGF, NIBAN1, NNMT, NOTCH3, NUDT4, OAZ2, OGN, PAPPA, PCSK7, PDE5A, PDLIM4, PDLIM5, PDLIM7, PDPN, PFN1, PFN2, PGAM1, PHLDA1, PIM1, PKM, PLA2G2A, PLAC9, PLEC, PLN, PLOD2, POSTN, PPIC, PPP1R12A, PPP1R12B, PRG4, PRMT2, PROCR, PRSS23, PTGIS, PTK2, PTMA, PTP4A3, PTPRF, RAB31, RAB34, RAB7B, RAC1, RAN, RARRES1, RASL12, RCAN2, RDH10, RGS3, RGS4, RGS5, RHOB, RHOC, RNF24, S100A10, SBSPON, SDC2, SEC61G, SELENOM, SELENOW, SERPINB2, SFPQ, SFRP2, SFRP4, SGK1, SH3BGRL, SIPA1L2, SKP1, SLC12A8, SLC16A1, SLC20A1, SLC2A1, SNCG, SORBS2, SPARC, SPEG, SPP1, SRSF2, SRSF6, STEAP1, SULF1, SVIL, SYNM, SYNPO2, TAGLN, TFPI2, TGFBI, THY1, TIMP1, TINAGL1, TM4SF1, TMEM158, TMEM176B, TMEM98, TMSB10, TNFRSF1A, TNFSF14, TPI1, TPM1, TPM2, TPPP3, TSC22D1, TSHZ2, UAP1, UBB, UGCG, UGDH, UGP2, UPK1B, UPK3B, VCAM1, VMP1, WDR1, WT1, WTAP, YWHAZ

Column: mmc5.xlsx-REYFMAN_2020_MACROPHAGE_FIBROSI-Unnamed_1
Genes (147): A2M, ABCA1, ABHD2, ACP2, ACTB, ACTG1, ANXA2, APOC1, APOE, ARHGDIB, ARID5B, ARPC1B, ATOX1, ATP13A3, ATP6V1B2, BASP1, BCAT1, CALM3, CALR, CAP1, CCL2, CCL4, CD14, CD36, CD4, CD44, CD48, CD84, CD9, CDC42, CFL1, CHI3L1, CHIT1, CLTC, CMTM3, CMTM6, COTL1, CPM, CRIP1, CSF1R, CTSB, CTSL, CTSZ, CYBB, CYFIP1, DPYSL2, EMP1, EVL, FCGR2A, FCGR2B, FCGR3A, FGL2, FKBP1A, FLNA, FN1, FPR3, FUCA1, FXYD5, FYB1, GBP1, GLIPR1, GM2A, GPNMB, GSN, HCK, HCST, HIF1A, HMGN1, IGF2R, IGSF6, IL1RN, IL7R, ITGAM, ITGAX, ITGB1, ITGB2, LAP3, LASP1, LCP1, LGMN, LHFPL2, LILRB4, LIPA, LITAF, LSP1, LST1, MAFB, MARCKS, MNDA, MS4A6A, NHSL2, NPC2, NR1H3, NRP2, OLR1, P4HB, PDIA4, PEA15, PGK1, PLA2G7, PLAC8, PLEK, PPT1, PSAP, QSOX1, RAB31, RALA, RGS1, RNASE1, S100A8, S100A9, SAMHD1, SCGB3A1, SDC2, SDS, SELENOP, SGK1, SH3BGRL3, SLA, SLC16A10, SLC1A3, SMIM3, SOD2, SPARC, SRGN, SRSF2, STAT1, TGFBI, TGM2, TIMP1, TLN1, TMEM176B, TMSB10, TNFSF13B, TPM3, TPM4, TPP1, TREM2, TTYH3, TUBA1B, TYMP, UCP2, VAMP5, VMP1, WARS1, WASF2, ZFP36L1

Column: mmc3.xlsx-All_4_tisues-List_of_the_210_genes_consistently_upregulated_with_their_dataset_origin
Genes (209): ABCC3, ADAMTS2, ADAP2, ADORA3, AFAP1, AIF1, ALDH2, ANKLE1, ANXA2, ANXA3, ARHGAP23, ARHGAP29, ARSB, ASS1, ATP11A, BCL3, BIRC3, BMP2K, BST1, C1QC, C1S, CAPG, CASP1, CCL2, CCL3, CCL4, CCL7, CCNB1, CCRL2, CD180, CD38, CD74, CDKN2B, CEBPD, CFB, CFP, CKS2, CLEC12A, CLEC4A, CLEC4D, CLIC1, CMTM4, CPNE8, CTSC, CTSS, CXCL1, CXCL10, CXCL11, CXCL16, CXCL2, CXCL6, CYBB, CYP1B1, DAPP1, DHRS9, DRAM1, DTX3L, DUSP16, DUSP7, DYSF, ECM1, EHD4, ELK3, ENKUR, EPSTI1, EREG, F3, F5, FCGR1A, FGD6, FHL2, FHL3, FN1, FOSL1, GADD45A, GBP5, GLDC, GNA15, GRIP1, H2BC12, HCLS1, HDGF, HERC6, HK2, HTRA1, IFI44, IFIH1, IFITM1, IFITM2, IFITM3, IFNGR1, IFNGR2, IGF2BP3, IGFBP7, IGSF6, IL1B, IL1R2, IL1RN, IL33, IRAK3, IRF5, IRF7, IRF9, ISG15, ISG20, ITGB2, KIF24, KNSTRN, KPTN, KRT18, LCN2, LDLR, LGALS3BP, LGALS9, LIPA, LPXN, LY86, LYN, MAP3K9, MAPK12, MCTP2, MERTK, MLKL, MPEG1, MRPL36, MT2A, MX1, MYD88, MYO10, MYO1B, NCF2, NEK2, NINJ1, NPL, OAF, OASL, OLIG1, OSMR, PARP9, PDIA5, PFKFB3, PIP5K1B, PLAT, PLBD1, PLP2, PML, PNP, PRDM1, PSMB9, PSTPIP2, PTGS2, RBMS2, RGL1, RHOG, RIGI, ROBO1, RPS6KC1, RRBP1, RSAD2, RUMY1, S100A11, SAMD4A, SAMD9L, SAMSN1, SAT1, SDC2, SDC4, SEMA3A, SERPING1, SH3BGRL3, SH3PXD2B, SIRPA, SLC35F3, SLC43A3, SLPI, SMAD3, SMIM3, SMOX, SNX8, SOD2, SP110, SPAG6, STAB1, STAP2, STARD13, STAT1, STAT2, STEAP4, STIL, TFEC, TGM2, THBS1, TLN2, TLR4, TMEM106A, TMEM171, TNF, TRIM21, TROAP, TRPS1, UBE2L6, UNC93B1, UPP1, VAMP5, VDR, VNN1, XAF1, ZC3H12A, ZC3H12C

Column: mmc3.xlsx-NHBE_and_PBMC-Up_regulated_genes_overlap_between_NHBE_cells_and_PBMC_cells_datasets
Genes (191): ABCC3, ADAMTS2, ADAP2, ADORA3, AFAP1, AIF1, ALDH2, ANKLE1, ANXA2, ANXA3, ARHGAP23, ARHGAP29, ARSB, ASS1, ATP11A, BCL3, BIRC3, BMP2K, BST1, C1QC, C1S, CAPG, CASP1, CCNB1, CCRL2, CD180, CD38, CD74, CDKN2B, CEBPD, CFB, CFP, CKS2, CLEC12A, CLEC4A, CLEC4D, CLIC1, CMTM4, CPNE8, CTSC, CTSS, CXCL1, CXCL10, CXCL16, CXCL2, CXCL6, CYBB, CYP1B1, DAPP1, DRAM1, DTX3L, DUSP16, DUSP7, DYSF, ECM1, EHD4, ELK3, EPSTI1, EREG, F3, F5, FCGR1A, FGD6, FHL2, FHL3, FN1, FOSL1, GADD45A, GBP5, GLDC, GNA15, HCLS1, HDGF, HERC6, HK2, HTRA1, IFI44, IFIH1, IFITM1, IFITM2, IFITM3, IFNGR1, IFNGR2, IGF2BP3, IGFBP7, IL1B, IL1R2, IL1RN, IL33, IRAK3, IRF5, IRF7, IRF9, ISG15, ISG20, ITGB2, KIF24, KNSTRN, KPTN, KRT18, LDLR, LGALS3BP, LGALS9, LIPA, LPXN, LY86, LYN, MAP3K9, MAPK12, MERTK, MLKL, MPEG1, MRPL36, MT2A, MX1, MYD88, MYO10, MYO1B, NCF2, NEK2, NINJ1, NPL, OAF, OASL, OLIG1, OSMR, PARP9, PDIA5, PFKFB3, PIP5K1B, PLAT, PLBD1, PLP2, PML, PNP, PRDM1, PSMB9, PSTPIP2, PTGS2, RBMS2, RHOG, RIGI, ROBO1, RPS6KC1, RRBP1, RSAD2, RUMY1, S100A11, SAMD4A, SAMD9L, SAMSN1, SAT1, SDC2, SDC4, SERPING1, SH3BGRL3, SH3PXD2B, SIRPA, SLC43A3, SLPI, SMAD3, SMIM3, SMOX, SNX8, SOD2, STAB1, STAP2, STARD13, STAT1, STAT2, STIL, TFEC, TGM2, THBS1, TLN2, TLR4, TMEM106A, TMEM171, TNF, TRIM21, TROAP, TRPS1, UBE2L6, UNC93B1, UPP1, VAMP5, VDR, VNN1, XAF1, ZC3H12A, ZC3H12C

Column: mmc3.xlsx-PBMC_and_BALF-Unnamed_0
Genes (172): ADAMTS2, ADAP2, ADORA3, AFAP1, AIF1, ALDH2, ANKLE1, ANXA2, ARHGAP23, ARHGAP29, ARSB, ASS1, ATP11A, BIRC3, BMP2K, BST1, C1QC, CAPG, CASP1, CCL2, CCL3, CCL4, CCL7, CCNB1, CCRL2, CD180, CD38, CDKN2B, CEBPD, CFP, CKS2, CLEC12A, CLEC4A, CLEC4D, CLIC1, CMTM4, CPNE8, CXCL1, CXCL10, CXCL11, CXCL2, CXCL6, CYBB, CYP1B1, DHRS9, DRAM1, DUSP16, DUSP7, DYSF, ECM1, EHD4, ELK3, ENKUR, EPSTI1, EREG, F3, F5, FCGR1A, FGD6, FHL2, FN1, FOSL1, GADD45A, GLDC, GNA15, GRIP1, H2BC12, HDGF, HK2, HTRA1, IFI44, IFITM1, IFITM2, IFITM3, IFNGR1, IFNGR2, IGF2BP3, IGFBP7, IGSF6, IL1R2, IL33, IRAK3, IRF5, ISG15, ISG20, ITGB2, KIF24, KNSTRN, KPTN, KRT18, LCN2, LDLR, LGALS9, LIPA, LY86, MAP3K9, MAPK12, MCTP2, MERTK, MLKL, MPEG1, MRPL36, MT2A, MX1, MYD88, MYO10, MYO1B, NCF2, NEK2, NINJ1, NPL, OAF, OASL, OLIG1, OSMR, PDIA5, PFKFB3, PIP5K1B, PLAT, PLBD1, PLP2, PNP, PRDM1, PSTPIP2, PTGS2, RBMS2, RGL1, ROBO1, RPS6KC1, RRBP1, RSAD2, RUMY1, S100A11, SAMD4A, SAMSN1, SDC2, SDC4, SEMA3A, SERPING1, SH3PXD2B, SIRPA, SLC35F3, SLC43A3, SLPI, SMAD3, SMIM3, SMOX, SNX8, SP110, SPAG6, STAB1, STAP2, STARD13, STAT1, STEAP4, STIL, TFEC, TGM2, THBS1, TLN2, TLR4, TMEM106A, TROAP, TRPS1, UBE2L6, UNC93B1, UPP1, VAMP5, VDR, VNN1, XAF1, ZC3H12C

Column: mmc3.xlsx-PBMC_and_patient_lung_autopsies-Unnamed_0
Genes (186): ABCC3, ADAMTS2, ADAP2, ADORA3, AIF1, ALDH2, ANKLE1, ANXA2, ANXA3, ARHGAP23, ARHGAP29, ARSB, ATP11A, BCL3, BMP2K, BST1, C1QC, C1S, CAPG, CASP1, CCL2, CCL3, CCL4, CCL7, CCNB1, CCRL2, CD180, CD38, CD74, CDKN2B, CEBPD, CFB, CFP, CKS2, CLEC12A, CLEC4A, CLEC4D, CLIC1, CMTM4, CPNE8, CTSC, CTSS, CXCL10, CXCL11, CXCL16, CXCL6, CYBB, CYP1B1, DAPP1, DHRS9, DRAM1, DTX3L, DUSP7, DYSF, EHD4, ENKUR, EPSTI1, EREG, F5, FCGR1A, FGD6, FHL2, FHL3, FN1, GADD45A, GBP5, GLDC, GNA15, GRIP1, H2BC12, HCLS1, HDGF, HERC6, HK2, HTRA1, IFI44, IFIH1, IFITM1, IFITM2, IFITM3, IFNGR1, IFNGR2, IGF2BP3, IGFBP7, IGSF6, IL1B, IL1R2, IL1RN, IRAK3, IRF5, IRF7, IRF9, ISG15, ITGB2, KIF24, KNSTRN, KPTN, LCN2, LDLR, LGALS3BP, LGALS9, LIPA, LPXN, LY86, LYN, MAPK12, MCTP2, MERTK, MLKL, MPEG1, MRPL36, MT2A, MX1, MYD88, MYO10, NCF2, NEK2, NPL, OAF, OASL, OLIG1, PARP9, PDIA5, PFKFB3, PIP5K1B, PLBD1, PLP2, PML, PNP, PRDM1, PSMB9, PSTPIP2, RBMS2, RGL1, RHOG, RIGI, RPS6KC1, RRBP1, RSAD2, RUMY1, S100A11, SAMD4A, SAMD9L, SAMSN1, SAT1, SDC2, SDC4, SEMA3A, SERPING1, SH3PXD2B, SIRPA, SLC35F3, SLC43A3, SLPI, SMIM3, SMOX, SNX8, SOD2, SP110, SPAG6, STAB1, STARD13, STAT1, STAT2, STEAP4, STIL, TFEC, TGM2, THBS1, TLN2, TLR4, TMEM106A, TMEM171, TNF, TRIM21, TROAP, TRPS1, UBE2L6, UNC93B1, UPP1, VAMP5, VDR, VNN1, XAF1, ZC3H12A, ZC3H12C
